Gene lists read by software from the paper's tables and supplementary files (Rummagene). Names were converted to human gene symbols, whatever the organism studied; row order is not kept.

Genes (49): SPTLC2, ESYT1, GRB7, REEP4, SLC33A1, ANO10, KYNU, TMCC3, VMP1, PHLDB2, INF2, NAMPT, ACSL3, PNMT, SSR1, FDFT1, HMGCS1, ATL3, ERBB2, BNIP1, G6PD, AKR1B10, CKAP4, STAT2, MIEN1, SPTLC1, DHCR24, FASN, ASCC3, SURF4, SCARB2, MVD, BCAP29, POR, GLYATL2, SLC12A4, ORMDL2, CYB5B, CTTN, RAB43, CDK12, NSDHL, FHOD1, EI24, FBXL20, HSD17B11, ARID4B, AKR1B15, CBX1
Column: NIHMS1687926-supplement-Supplemental_Table_S4.xlsx-A_NMF_HER2-I-SYMBOL
Caption: association of each sample with a given cluster (Figure 1B; Figures S3B and S3C; **Table S4**)

Genes (273): RANBP2, SOX10, CGAS, UTP4, INTS13, MTA1, DSC3, NUF2, KIFC1, HNMT, TRIM29, GMPS, VSTM2B, BOP1, MYO1D, CEP55, KIF23, EZH2, MARCKSL1, CTPS1, KIF15, DLGAP5, FOXK1, REXO4, SF3B1, UBE2C, SEC16A, PRMT2IP, ERG, IMP3, ICAM1, KIF20A, BCL11A, EXOC5, TRPS1, TCOF1, DDX18, LIMA1, PRKAR2A, SMC2, NOL10, ILRUN, TLN1, MCM7, WIZ, ZC3H11A, TFDP1, DSP, UQCRFS1, MCPH1, MCM6, EIF3H, NGDN, EIF3E, TPX2, KRT17, MDN1, CENPF, LRWD1, FEN1, UBASH3B, STMN1, DBR1, VPS18, RASSF4, UBE2T, PUM3, DDX11, CLSPN, RDH10, XPO5, PDCD11, MELK, ESF1, UHRF1, ACTN1, FOXC1, ANKRD17, SMC4, NASP, ARFIP1, DEK, USP10, INCENP, DCAF13, PRR14, SEC23IP, ADAP2, CEBPB, NCAPG2, DNAJA1, DGKQ, PPP1R13L, TRIM33, MCM2, MCM5, BUB1B, TRIP13, DDX47, NES, MCMBP, UFD1, CHMP2B, TTK, MPHOSPH10, RRP1B, EXOC1, AHNAK, PLEKHG1, CDC42EP1, TACC3, EXOC8, MARCKS, SRRM2, CMSS1, NPM1, ILF3, MYBBP1A, GPATCH4, CDC42BPB, KIF4A, KIF22, OBI1, NEDD4, NUP188, EED, NRF1, GLS, CDKAL1, ECT2, FANCI, MSH6, H1-4, NCAPG, IGF2BP2, GRHL1, RBBP5, SETDB1, APPL2, CDC20, EXOC7, ORC2, CDH5, DNMT1, AKAP12, MCM4, RIF1, DDX21, CDYL, WDHD1, NDC80, CCNA2, TP53, KDM3A, SUV39H1, KANK2, NUDCD1, AURKB, MLPH, SUZ12, BRD1, DDX39A, KIF18B, MDC1, CEBPZ, ANP32E, TCF20, CDCA3, NUP98, PLA2G4A, MSH2, PTPN2, RSL1D1, RACGAP1, NIFK, SNRPC, ANLN, CENPC, CKAP2, KIF11, MKI67, NPM3, PKP1, NOLC1, SEPTIN4, TNS2, STRN3, KIF2C, CDCA2, MICALL1, EIF3F, HSPA12B, EMG1, PAK1IP1, KPNA2, TRMT6, HJURP, SLX9, IGF2BP3, VPS11, PUS7, MYC, ZNF726, BACC1, PSAT1, NIP7, TERF2, SMIM14, RPL12, ARPP19, GTF2I, ZNF280C, FAM50A, RPL4, NCAPD2, ARHGEF2, DAXX, CHD7, HMGA1, PHF3, NUP153, SRPK1, REV1, CCDC82, SUOX, TECPR2, RABEP2, GART, A2ML1, RBM34, BBS1, EPB41, RIOK1, UBE2S, MEPCE, TRIM2, HAUS6, NOP2, RRP36, AR, CHEK2, SLC4A1AP, ZNF254, SMCHD1, RPLP2, CIT, PTPA, SPARCL1, SPDEF, SVIL, CCNB1, UCK2, DDX50, DNAJC2, ZC3HC1, DBF4, SF3B2, EEA1, POLR1G, LYAR, CDK1, CD40, ZCCHC7, TICRR, MAP4, NUCLEOLIN, ASF1A, PSIP1, LMNA, BRMS1L, NEK9, GINS4, NCAPH
Column: NIHMS1687926-supplement-Supplemental_Table_S4.xlsx-B_NMF_Basal-I-SYMBOL
Caption: association of each sample with a given cluster (Figure 1B; Figures S3B and S3C; **Table S4**)

Genes (305): ZNF703, LRRC41, CDK6, BAIAP2, ATP5F1B, CRYBG3, TMEM171, MEF2C, PRKD3, TUBA1C, ZCCHC8, MYL6, TCEAL3, TUBB6, NOVA1, HEXIM2, ANKS6, SASH1, CHST3, CGN, SPZ1, PTGES3, HSPA1A, TTC19, CSTF2, PLEKHA2, C1S, SHROOM2, MAPT, F2RL2, PGR, TNS1, LRP2, SERPINH1, ADGRE2, ZNF24, B3GNT5, FCHO2, NAPB, LIG3, APTX, AGGF1, TES, TMEM161B, AFTPH, ARRDC3, THBS4, F2RL1, SMARCC2, REPS2, SLC27A2, PPIP5K1, ANKRD31, PALM2AKAP2, IQGAP2, ARSB, MLLT1, ACSL4, LMNA, CARTPT, C8orf44-SGK3, SCAMP1, RELL1, RERG, ARPC5, TNPO1, KLC2, CCDC88A, TLE3, NCOR1, CARD6, CERT1, VIM, HOMER1, SLC39A6, IRX5, AFF3, MED1, RASGRF1, CLCN4, PRICKLE1, TMPO, GAS1, MTX3, RMND1, POU5F2, MSN, SCPEP1, TBX3, POLK, MTCL1, JMY, CAPZA1, NSA2, POLR3G, SYNPO, GFPT2, TAPT1, MPZL2, HOOK3, RNF217, CA12, EXOC6, TWF2, FBRS, LARP1B, SH3GLB1, NEDD4L, FAT1, TRIP10, MRAS, DENND2B, ANXA1, OTUD7B, EHBP1, ACOT9, CASKIN1, PLOD1, HEXB, STON1, CASP4, ARHGEF6, CDYL2, LHFPL2, ACTR2, DSN1, MCCC2, ARB2A, ADAP2, ARHGAP31, EEIG2, RCOR3, SNX12, AP3B1, CPB1, CCNH, OTP, ACTB, TMEM174, TTC39A, EGFR, P3H1, NELFB, LDB1, DCAF1, XTBD1, PRKCA, CCDC71L, JADE2, SFXN2, LGMN, PHC3, H2BC18, GDAP1, ARPC3, G6PC3, TEFM, RANBP3, MAP1B, GLIPR2, S100A11, MAML2, ABCC4, PTCD2, ASAP1, EHBP1L1, NPY1R, H2BC9, ANKRA2, GCNT4, PLEKHM3, UNC13B, WWP1, ADGRV1, RBMS1, FAM169A, CHGB, TBC1D9, CORO1C, SV2C, CMYA5, GFM2, HEBP1, MAGED2, ATP8B1, C1R, CPNE2, DOK3, PPIB, FAM174A, CBX8, ANXA3, CASZ1, RFLNB, TLN1, MED13L, POGLUT2, IRS1, DMGDH, FOXO1, BLOC1S1, AFAP1, CCDC117, TACC1, UBE2E3, LYSMD3, CTTNBP2NL, ATP6V1B2, ANKDD1B, MSI2, PDZK1, RNF145, TCEA1, NR2F1, ARPC4, ARHGEF28, POC5, WDR41, CLMN, NECAP2, ADM, INPP5J, SETD1A, ERBB3, PDE8B, LIMS1, UBE3B, UTP15, SLC25A35, FOXD1, CETN3, RPS12, DBNL, PWWP2A, FAM20B, SPR, LRIG3, NAV1, PXDC1, PREX1, SYT7, CPNE8, MRPS27, SIGIRR, LRBA, NCOA7, MYO1E, ZNF366, PLA2G4A, EHD1, C18orf32, CEP131, FOXA1, ADAMTS3, TRIM29, MAP4K4, ZBED3, YAP1, BHMT2, QKI, ABHD12, RNF135, SNU13, LRCH3, RPS6KA3, MBLAC2, FBLIM1, CBX4, SERINC5, CLIC4, CYRIA, NHERF1, DAPK3, TBCA, SRRM2, XRN2, S100Z, CRHBP, RASEF, F2R, PTPN14, COX7C, CTNND2, ACTG1, CCDC82, DCPH1, CHD3, BHMT, ENC1, RASA1, RBBP8, MID1, BTF3, AGAP3, MED12, ZFP36L2, RCAN1, WIPF1, ESR1, FGD5, ALDH1A3, HMGCR, SFXN5, RALBP1, TENT2
Column: NIHMS1687926-supplement-Supplemental_Table_S4.xlsx-C_NMF_LumB-I-SYMBOL
Caption: association of each sample with a given cluster (Figure 1B; Figures S3B and S3C; **Table S4**)

Genes (42): C1QTNF7, UBE2C, SUV39H1, AQP1, KIF4B, LHFPL6, LPCAT2, PLK1, TROAP, TPX2, DIPK2B, KIFC1, RRM2, AHSA1, CORO2B, SVEP1, CDCA5, MMP28, HJURP, HSPD1, SPARCL1, AURKA, CCNB2, AKAP12, PPM1G, MKI67, ERG, TGIF2-RAB5IF, RBMS3, NCAPH, GNG11, KIF11, RAB5IF, CD93, SSRP1, EHD2, CCT5, IGF1, TGIF2, NUCLEOLIN, CDC25A, FLAD1
Column: NIHMS1687926-supplement-Supplemental_Table_S4.xlsx-D_NMF_LumA-I-Accession
Caption: association of each sample with a given cluster (Figure 1B; Figures S3B and S3C; **Table S4**)

Genes (61): CCT5, AHSA1, BGN, GPX3, RBMS3, IGF1, DIPK2B, SUV39H1, FST, TGIF2, ASPN, TPX2, NUP188, AQP1, TGIF2-RAB5IF, PRELP, CCNB2, DCN, NUCLEOLIN, SSRP1, FLAD1, LUM, CD93, GREM2, MKI67, KIFC1, PPM1G, CFD, ELN, SPARCL1, GNG11, PABPC1, ALB, LHFPL6, NCAPH, AURKA, CDC25A, SVEP1, LPCAT2, SERPINA1, CORO2B, MFGE8, HJURP, HSPD1, SSC5D, ERG, RRM2, KIF11, EHD2, C1QTNF7, RAB5IF, MMP28, UBE2C, KIF4B, TROAP, CDCA5, APCS, CPXM2, ORM1, AKAP12, PLK1
Column: NIHMS1687926-supplement-Supplemental_Table_S4.xlsx-D_NMF_LumA-I-SYMBOL
Caption: association of each sample with a given cluster (Figure 1B; Figures S3B and S3C; **Table S4**)

Genes (168): DYRK1A, PI4KB, WNK2, TRIM24, MAGI1, GSK3A, RPS6KA1, PDPK1, KSR1, BRD4, DGKQ, PGK1, IRAK4, MAST2, MAP3K11, TNK1, SMG1, BCR, RPS6KC1, PRP4K, MAP4K3, NEK9, MAP2K4, BUB1B, RIPK1, PRKCZ, NEK4, CDKL5, RIPK3, NME1, CDC42BPA, ITPKB, ERN1, PIP4K2B, PRKAG2, MAP3K3, LATS1, CDK11A, MAP3K9, PAK4, WNK1, RAF1, CDK1, TNIK, STK25, CDK12, PRKCD, AKT3, TLK1, CAMK2G, PRKACB, NDRG1, STK10, MAP3K2, ALPK3, DGKZ, TRIO, PHKA2, SPEG, SIK3, MAGI3, MINK1, DCLK1, PKM, PRKCB, BRAF, STK26, MARK1, RPS6KA5, SLK, CDK16, OXSR1, CDC42BPB, SCYL2, IKBKB, PIK3R1, EGFR, PRKAB2, MAP2K2, MAPKAPK5, PANK2, MASTL, ABL1, ABL2, EIF2AK2, MKNK2, GAK, CDK9, MAP4K4, ERBB2, PRKD2, MAP4K5, MAP2K5, TAOK3, STK17A, CAMKK2, PTK6, MAST4, MAP3K4, MAP2K6, GSK3B, RPS6KA4, AKT2, BCKDK, TAOK2, MADD, ULK1, PRKD3, BRD3, NRBP1, ROCK1, PIP5K1C, HSPB8, EEF2K, MAP3K5, AKT1, PTK2, ARAF, TTK, PIK3C2A, PPIP5K2, MAPK6, MAST3, RPS6KA3, MAPK7, PIP5K1B, WNK3, AAK1, RPS6KB1, PBK, CDK18, WEE1, MAP3K1, PKN1, MARK2, TLK2, RIPK2, CSNK1G2, TRIM33, PKN3, MAP4K1, MAPK9, LIMK2, BMP2K, MELK, CLK4, STK39, MYLK, CDC42BPG, MARK3, PRKDC, PANK4, CDK17, TRIM28, PRKCH, EIF2AK4, PAK1, PRKAR2A, PRKCA, PEAK1, NADK, EPHB4, WNK4, CIT, PAK2, CAMKK1, KALRN, CSNK1D
Column: NIHMS1687926-supplement-Supplemental_Table_S4.xlsx-F_Kinase-phopsho_outliers-Kinase
Caption: association of each sample with a given cluster (Figure 1B; Figures S3B and S3C; **Table S4**)

Genes (698): PSKH2, DCK, AK9, KALRN, RFK, CAMK1, ILK, MAPK6, MARK4, PIP5K1C, TIE1, DMPK, FGR, BTK, PRKAR2B, ERBB3, CSNK2A2, TRPM6, ALPK2, CSNK1G2, UCK2, SHPK, JAK3, ERBB4, CAMK2G, DGKA, CAMK1G, GRK5, PDK4, CDK2, PKD2, STRADB, MAGI2, CLK4, EPHA2, PINK1, RIOK2, FGFR4, TNNI3K, GRK4, PANK4, DCLK1, NIM1K, PDPK1, IP6K2, TBK1, MAPK10, HIPK4, SRM, INSRR, GSK3B, PDK3, PGK1, PTK2, PKDCC, STK35, RYK, TXK, TRIO, MAP2K4, RAF1, GRK2, NME4, MYLK2, HK2, FGGY, CIT, CDKL2, CDC42BPB, ERBB2, NEK6, CAMKV, AK3, DGKK, SBK2, SMG1, PTK2B, FN3K, NEK7, TAOK1, STRADA, MST1R, HIPK3, AK8, CLK2, PIK3R2, STK24, ADCK1, ARAF, HASPIN, FASTKD1, PFKL, RIPK3, STK25, TRIM28, PFKP, PRKAG1, CHEK2, ACVR1B, CALM2, MAP3K13, MOK, NRBP2, DTYMK, LIMK1, MADD, MAPK11, SGK3, GUCY2C, FASTKD2, ACVR2A, TSSK2, CHKA, SRPK2, DGKB, DDR2, MNAT1, ETNK1, GK2, MERTK, TK1, UCKL1, MAK, TWF2, RIPK4, IMPG1, PLAU, ANKK1, ROCK1, AURKB, PI4K2A, WNK2, CERK, EPHA10, AK2, NME1, DYRK3, TK2, PXK, MAP2K2, MKNK1, DGKG, MST1, TESK2, GRK1, RPS6KA5, ULK1, NPR1, GK5, GLYCTK, MLKL, PAK6, PRKACG, PLK1, DAPK2, ADCK5, ROR2, DGUOK, NME2, RPS6KA2, PRKRA, MAPK12, RIPK2, RET, BRSK2, CKB, BMX, BRAF, CSNK2B, TEK, EEF2K, TGFBR1, PIK3AP1, FLT3, XYLB, EPHA6, PMVK, CDK20, CAMK2D, ABL2, BLK, NAGK, MAPKAPK3, NADK2, PIP5K1A, AK7, PRKCD, ITPKB, NEK11, CDK17, STK4, PIK3C3, MAPK9, RIPK1, CDK4, CSNK1D, STK26, CLK3, CKMT2, ACVR2B, PIK3C2A, CMPK1, MYLK3, NEK10, PRKAA2, FRK, WEE1, ITPK1, DYRK1B, CDK14, FLT1, FGFR3, PASK, MAP3K6, ROCK2, MAST4, PRKD2, CAMK2A, GK, PTK6, DCLK2, NRBP1, TTBK2, PRKAG3, PANK3, CDC42BPG, DGKD, OSR1, EPHA1, PI4KB, CSK, PRKAG2, FGFR1, EPHA3, MELK, IKBKB, LRGUK, CLUL1, IRAK4, LYN, SIK2, PRKAB2, ADK, TNK1, NUMBL, TRIB1, RPS6KB2, PAK4, PRKCQ, CMPK2, CAMK4, TYRO3, DGKQ, CDC7, TSSK6, CKS1B, BRD3, PHKG2, OXSR1, STK3, RIOK3, MYLK4, CALM1, CDK8, RPS6KA1, STK32C, SCYL2, TAOK2, FYN, MAP3K11, DAPK1, FASTKD5, WNK3, ALPK3, PIM2, FGFR2, PLK5, NRK, AKT2, PHKA2, UHMK1, EPHB4, GNE, ITPKA, PHKB, PBK, TAF1, PRKCB, MAPK14, ETNK2, BMPR1B, AK5, DSTYK, AK4, CDKL1, CAMK2B, MYLK, PPIP5K1, MAGI3, PAK5, PGK2, TWF1, CHKB, EPHA8, FASTKD3, COQ8B, TSSK3, MAP4K2, PLK2, TTK, ALK, CSNK1E, KSR1, HKDC1, RPS6KB1, TESK1, CDK1, PFKFB4, MAP2K3, SPHK2, IRAK2, BMPR1A, ERN2, STK36, PIP5K1B, MAP3K12, LMTK3, OBSCN, CDK16, SRC, MAPK4, CDKL4, NEK5, THAP12, STK38L, PRKACA, PRKCG, TSSK4, MTOR, PSKH1, MYO3A, PRKACB, NUAK2, PIK3CG, BRD2, PFKM, TGFBR2, HSPB8, MAP3K2, MAST1, STK11, MAPKAPK5, EIF2AK4, EIF2AK3, EPHB6, PNKP, PSTK, PLK4, JAK1, PRKCZ, GRK3, FASTK, ACVR1, CASK, TRPM7, NEK3, PIK3C2G, NR4A3, PRKX, TEC, ULK4, PRPF4, TRRAP, PIM1, WNK1, INSR, BRSK1, EIF2AK1, CAMKK2, STK17A, ADCK2, ITPKC, MAP3K19, LMTK1, NADK, YES1, PRKAR2A, GCK, ABL1, CDK9, IP6K3, PRKAB1, SPEG, BUB1B, BRDT, GSK3A, HIPK1, PKD1, TAF1L, PIP4K2C, PIK3R5, RNASEL, NLK, VRK2, HIPK2, DDR1, DGKE, TLK1, PRKAA1, RPS6KA6, MAP3K3, WNK4, SRPK3, PFKFB1, HUNK, CSF1R, CSNK1A1L, PKLR, PIK3R1, PDIK1L, GAK, TAOK3, PRKCE, MAP3K15, STK32A, LATS2, DGKI, WHR1, MAP3K10, CDK19, PIP4K2A, AKT3, TNIK, ERN1, DYRK2, LCK, MVK, PKN3, EPHA5, TTBK1, PHKA1, SPHK1, TRIM24, SGK1, PIK3CA, TYK2, ITK, MOS, PRKG2, PRKAR1B, PIK3R4, FES, MAP3K5, WEE2, DCAKD, PTK7, PIK3CD, SBK1, MAP3K8, ZAP70, CKMT1A, PRKD3, VRK3, EPHB2, SCYL1, PFKFB3, CKM, MAP3K9, MARK2, CDK5, MAP3K7, STK40, MAPK3, IDNK, ROR1, RPS6KA3, STYK1, KDR, MAPK8, MAPK13, PDXK, CDK13, PHKG1, STK39, TNK2, PDGFRB, EIF2AK2, MAPK1, GRK6, CILK1, HCK, LIMK2, PIK3C2B, NEK9, DAPK3, KSR2, TTN, CHUK, RPS6KA4, CSNK1G3, TPK1, SLC67A1, PAK3, MAP3K1, MARK3, PFKFB2, FLT3LG, STK31, ATM, PRKCI, TKFC, IP6K1, MAP4K3, PRKG1, VRK1, SBK3, STKLD1, CDK7, AMHR2, EPHB3, CDC42BPA, SLK, ULK2, BCKDK, STK33, FCSK, PLK3, ATR, DYRK4, MAP2K6, GUK1, FER, CDK12, COQ8A, PEAK1, TSSK1B, TRIM33, TBCK, SNRK, AK1, MAP2K7, PDK1, PPIP5K2, MATK, SRMS, HYKK, MAST3, PRP4K, ACTR2, PRKCA, FN3KRP, CSNK1G1, IKBKE, CDK11B, HK1, CALM3, NTRK1, FLT4, CDK18, PNCK, BRD4, AK6, PAK1, MAGI1, TRIB3, AURKC, SGK2, CSNK1A1, MAP3K4, MKNK2, PAK2, MAPKAPK2, PRKDC, PRKD1, CSNK2A3, STK17B, AKT1, STK32B, PIK3R3, DGKZ, CKS2, DGKH, NEK1, MASTL, LTK, PANK1, AXL, NTRK3, LRRK1, EPHA4, ALPK1, AGK, PIK3R6, PKN2, EPHB1, MET, CDK15, LATS1, ROS1, PIP4K2B, MAP2K5, MAPK15, BMPR2, PANK2, NEK4, PDK2, KIT, STK38, SCYL3, PIK3CB, TP53RK, IGF1R, JAK2, BCR, POMK, NME6, CKMT1B, STK16, IPMK, SYK, KNDC1, SRPK1, MAST2, BUB1, PI4K2B, PRKAR1A, CAMK1D, UCK1, GALK2, MYT1, CDK11A, SIK1, MAP2K1, CDK6, IRAK3, NMRK2, NUAK1, PIM3, PI4KA, MUSK, HK3, GALK1, RPS6KC1, STK10, MAPK7, IPPK, NME3, DYRK1A, NDRG1, RBKS, CDK10, PDGFRA, DCLK3, CAMKK1, AAK1, ULK3, EPHA7, SIK3, LRRK2, LMTK2, CDK3, AURKA, PKM, MAP3K14, MINK1, EGFR, CLK1, TLK2, NEK8, RPS6KL1, CHEK1, MAP4K1, BMP2K, NTRK2, MAP4K4, RIOK1, CDKL3, PKMYT1, TRIB2, NMRK1, NEK2, ACVR1C, TEX14, PRKCH, PIKFYVE, CSNK2A1, IRAK1, NPR2, PKN1, DOLK, MYO3B, GRK7, ACVRL1, CDKL5, GKAP1, NAXD, MAP4K5, MARK1
Column: NIHMS1687926-supplement-Supplemental_Table_S4.xlsx-G_Kinase_definition-Gene_Symbol
Caption: association of each sample with a given cluster (Figure 1B; Figures S3B and S3C; **Table S4**)

Paper: PMC8077737 (part 2 of 2)
